Paper: PMC9926732
Source: Rummagene, which extracts columns of genes from supplementary tables. Genes are given as human symbols even where the study used another organism, and not in the table's order.

Column: 12885_2023_10581_MOESM5_ESM.xlsx-Table_1_and_2-Supplementary_Table_1_Multiplex_qPCR_full_data
Caption: chain reaction of plasmids, assembled by ligation using Infusion Cloning (Clontech) and transformed into XL-**2**  Additional file 5
Genes (84): AHNAK AKT1 BMP1 BMP2 BMP7 CALD1 CAMK2N1 CAV2 CDH1 CDH2 COL1A2 COL3A1 COL5A2 CTNNB1 DESI1 DSC2 DSP EGFR ERBB3 ESR1 F11R FGFBP1 FN1 FOXC2 FZD7 GEMIN2 GNG11 GSC GSK3B IGFBP4 IL1RN ILK ITGA5 ITGAV ITGB1 JAG1 KRT14 KRT19 KRT7 MAP1B MMP2 MMP3 MMP9 MSN MST1R NODAL NOTCH1 NUDT13 OCLN PDGFRB PLEK2 PTK2 PTP4A1 RAC1 RGS2 SERPINE1 SMAD2 SNAI1 SNAI2 SNAI3 SOX10 SPARC SPP1 STAT3 STEAP1 TCF3 TCF4 TFPI2 TGFB1 TGFB2 TGFB3 TIMP1 TMEFF1 TMEM132A TSPAN13 TWIST1 VCAN VIM VPS13A WNT11 WNT5A WNT5B ZEB1 ZEB2
